Gene lists read by software from the paper's tables and supplementary files (Rummagene). Names were converted to human gene symbols, whatever the organism studied; row order is not kept.

Genes (5): ACAN GAPDH IL6 MMP13 MMP3
Column: main.nxml--Gene
Caption: was assessed by qRT-PCR (The genes and the corresponding primer sequences were shown in **Table 1**)  Detailed primer sequences of qRT-PCRGAPDHTNF-αMMP-13IL-6ACANCol2a1MMP-3

Paper: PMC10172781
